Paper: PMC11698859
Source: Rummagene, which extracts columns of genes from supplementary tables. Genes are given as human symbols even where the study used another organism, and not in the table's order.

Column: 41598_2024_83713_MOESM1_ESM.pdf-0-Unnamed_0
Genes (9): ACOT8 AGK ASAH1 CUL2 ECI2 HPRT1 PTGES2 UBR4 UMPS

Column: 41598_2024_83713_MOESM1_ESM.pdf-2-Unnamed_0
Genes (12): AGK ALG2 ASAH1 CDC23 ECI2 G6PC3 OAT PRPF19 SGPL1 TECR TMTC3 UMPS
